Paper: PMC6856296
Source: Rummagene, which extracts columns of genes from supplementary tables. Genes are given as human symbols even where the study used another organism, and not in the table's order.

Column: fnins-13-01135.nxml--GENE
Caption: and 5 in metabolic pathways. Variants found in our cohort are shown in Tables 1A,**B**  Variants of uncertain significance [further studies required to confirm relationship between variant(s) and patient's phenotype]SCN9ACHD2MTORTSC2GABRB1SCN2ASCN1ARBFOX1SYN1FOXG1KCNT1CLCN2HCN1CACNA1HSLC12A5CACNA1ASCN7ASCN8ACHRNA4STXBP1SIK1HECW2GABBR2GRIA3ARHGEF9
Genes (25): ARHGEF9 CACNA1A CACNA1H CHD2 CHRNA4 CLCN2 FOXG1 GABBR2 GABRB1 GRIA3 HCN1 HECW2 KCNT1 MTOR RBFOX1 SCN1A SCN2A SCN7A SCN8A SCN9A SIK1 SLC12A5 STXBP1 SYN1 TSC2

Column: Table_1.DOCX-0-GENE_S
Caption: the patients carrying the variants that appear in Tables 1A,B are listed in the **Supplementary Table 1**  Clinical features of patient listed in Table 1  Click here for additional data file
Genes (54): ARHGEF15 ARHGEF9 ARX CDKL5 CLCN4 CNTNAP2 CSNK2B DEPDC5 DHDDS DNM1 FGF12 FOXG1 GABRB1 GABRG2 GNAO1 GPHN GRIA3 GRIN2A HCN1 HECW2 HNRNPU IL1RAPL1 KCNA2 KCNB1 KCNC1 KCNQ2 KCNQ3 KCNT1 MECP2 MTOR NPRL2 NPRL3 PCCA PLPBP PRRT2 RBFOX1 RFT1 RHOBTB2 SCN10A SCN1A SCN2A SCN8A SCN9A SLC13A5 SLC35A2 SLC6A1 SLC9A6 SRGAP2 STXBP1 SYN1 SYNGAP1 TBC1D24 TSC2 WWOX
